Paper: PMC9786662
Gene lists read by software from the paper's tables and supplementary files (Rummagene). Names were converted to human gene symbols, whatever the organism studied; row order is not kept.

Column: NMO-34-e14390-s002.xlsx-CT_values-Unnamed_1
Caption: Supplementary Material  Click here for additional data file
Genes (91): TLR9, CD1D, TFF1, SLC25A16, NOTCH2, ESAM, CXCL2, IL6, TLR6, NOS2, CCL25, CXCL11, OCLN, DSC2, CD14, IRF7, LYZ, IL25, RPLP0, IL23A, DSP, DEFA6, HSP90AA1, CASP8, CXCL1, SAA1, CLDN1, IL1RN, CLDN6, SCG2, TICAM1, CAV1, MYD88, CXCL8, ICAM1, ICAM2, SLPI, ITGA2, TJP1, MUC1, TSLP, CHGB, CDH1, CCR9, MMP1, HPRT1, IL4, CLDN12, IL18, CXCL10, TNFRSF1A, IL1B, IL22, TLR8, DSG2, PECAM1, NECTIN1, TLR5, TLR1, TLR4, GAPDH, RETNLB, CCL20, CLDN2, IRF5, CX3CL1, NLRP3, PYCARD, CHGA, JAM2, BIRC3, TJP2, CASP1, TNFSF13, TLR2, CCL5, CLDN15, IL13, ACTB, LCN2, IL33, LGR5, IL10, TJP3, TFF3, TNF, CCL2, TLR7, TPH1, B2M, REG3G

Column: NMO-34-e14390-s005.docx-0-GENES_RELATED_TO_ANTIBACTERIAL_RESPONSE
Caption: of gastrointestinal diseases. 8 All study participants fulfilled the inclusion criteria described in Data **S1**  Supplementary Material  Click here for additional data file
Genes (35): CCL20, CASP8, CXCL10, NLRP3, CX3CL1, TLR4, IL18, MMP1, TNFRSF1A, NOS2, TLR1, IL23A, IL13, TLR5, TICAM1, PECAM1, CD14, CCR9, BIRC3, TLR6, CCL2, HSP90AA1, MUC1, CXCL11, IL1RN, SLPI, PYCARD, TLR2, TFF1, TLR9, DEFA6, MYD88, SAA1, CCL25, IRF7

Column: NMO-34-e14390-s001.docx-0-Gene_2-ΔCT
Caption: stimulated with fecal supernatants from healthy subjects compared to LPS‐stimulated monolayers (Figure 3C, Table **S1**)  Table S1  Click here for additional data file
Genes (24): CXCL11, DEFA6, TFF1, PECAM1, ICAM1, CAV1, DSG2, TNFSF13, CX3CL1, TJP2, CCL20, TJP1, TLR6, DSC2, ICAM2, TNFRSF1A, CCL25, IRF7, MMP1, NOTCH2, NECTIN1, CDH1, CD1D, TNF
